Paper: PMC10996179
Gene lists read by software from the paper's tables and supplementary files (Rummagene). Names were converted to human gene symbols, whatever the organism studied; row order is not kept.

Column: 13023_2024_Article_3138.nxml-Table_1-Top_ten_high-frequency_gene_variants
Genes (9): ACADS, ATP7B, DUOX2, GALC, GJB2, PAH, SLC22A5, SLC26A4, UGT1A1
